Paper: PMC9210794
Source: Rummagene, which extracts columns of genes from supplementary tables. Genes are given as human symbols even where the study used another organism, and not in the table's order.

Column: 12862_2022_2033_MOESM3_ESM.xlsx-Table_S2-Unnamed_1
Caption: Positively selected genes (PSGs) were mainly detected based on the branch-site model (Additional file **3**)  Additional file 3: Table S2. Positively selected genes identified by branch-site model. P values were corrected by multiply them by the number of branches tested of each gene (Bonferroni multiple testing correction)
Genes (49): ABCG8, AGPAT2, APOA1, APOB, ATP1B1, ATP1B3, CD36, CELA3B, CLPS, CPA1, CPA3, CPB2, CTRL, DPP4, FABP1, G6PC1, HK1, HK3, HKDC1, KCNK5, KCNN4, LCT, LIPF, MEP1B, MGAM, MGAM2, MOGAT2, MTTP, NPC1L1, PIK3CD, PLA2G1B, PLA2G2D, PLA2G5, PLPP2, PNLIP, PNLIPRP2, PRKCB, SCARB1, SI, SLC15A1, SLC1A5, SLC27A4, SLC36A1, SLC3A1, SLC3A2, SLC6A19, SLC7A8, SLC7A9, SLC8A2
